Gene lists read by software from the paper's tables and supplementary files (Rummagene). Names were converted to human gene symbols, whatever the organism studied; row order is not kept.

Genes (12): APC, GSK3B, RELA, CDKN2B, FGFR1, BMPR2, IGF1R, TGFB3, PTEN, MAPK1, STAT3, TGFBR2
Column: 13287_2019_1318_MOESM2_ESM.docx-1-Gene
Caption: to be differentially expressed between undifferentiated and differentiating pluripotent human cells (see Additional file **2**)  Table S1. Synthetic miR mimic molecules used in this study and their miRBase accessions. Table S2. List of genes and corresponding TaqMan probe-IDs qPCR. Table S3. List of genes and corresponding SYBR Green primers and PCR conditions used for qPCR. Table S4. List of Notch pathway components and the corresponding targeting miRNAs. (DOCX 33 kb)

Genes (10): SMAD2, KLF4, CDK6, IL2RA, GAPDH, RELA, IL6ST, LIF, APC, TCF3
Column: 13287_2019_1318_MOESM2_ESM.docx-2-Gene

Genes (41): HDAC2, CTBP1, EP300, CIRSR, DLL4, DTX2, RBPJL, MFNG, DTX3L, DTX3, RFNG, NOTCH1, NCSTN, MAML1, DVL2, APH1B, NUMBL, RBPJ, MAML3, APH1A, NOTCH2, MAML2, JAG1, DLL1, LFNG, DVL3, PSEN1, DTX4, SNW1, PSEN2, CREBBP, HDAC1, DTX1, NOTCH4, JAG2, ADAM17, CTBP2, NUMB, DVL1, KAT2B, NOTCH3
Column: 13287_2019_1318_MOESM2_ESM.docx-3-Gene_Name

Paper: PMC6615276
